Gene lists read by software from the paper's tables and supplementary files (Rummagene). Names were converted to human gene symbols, whatever the organism studied; row order is not kept.

Genes (21): ATG12, MUC2, OCLN, TJP1, CLDN4, TLR4, CLDN3, IL10, TLR6, CLDN1, TLR1, TLR2, TLR9, TLR7, GAPDH, ATG5, TLR3, MAP1LC3A, TLR8, TNF, TLR5
Column: Table_1.xlsx-Sheet1-Gene_Name

Paper: PMC13627449
